Paper: PMC6249977
Gene lists read by software from the paper's tables and supplementary files (Rummagene). Names were converted to human gene symbols, whatever the organism studied; row order is not kept.

Column: 12885_2018_5023_MOESM1_ESM.xlsx-Table_S6-Table_S6_Correlation_between_PKM2_and_metabolic_genes_in_high-PKM2_group; 12885_2018_5023_MOESM1_ESM.xlsx-Table_S7-Table_S7_Correlation_between_PKM2_and_metabolic_genes_in_low-PKM2_group
Caption: We calculated differentially expressed genes in high- and low-PKM2 patients (Additional file **1**)  Table S1. Differentially expressed genes in high-PKM2 group. Table S2. Differentially expressed genes in low-PKM2 group. Table S3. Descriptive statistics of PKM2 and other clinical features grouped by hierarchical clustering. Table S4. Multivariate logistic regression between PKM2 and hierarchical clustering groups with adjusted covariates. Table S5. Details of gene set enrichment analysis in high-PKM2 vs. controls, low-PKM2 vs. controls and high-PKM2 vs. low-PKM2. Table S6. Correlation between PKM2 and metabolic genes in high-PKM2 group. Table S7. Correlation between PKM2 and metabolic genes in low-PKM2 group. Table S8. Survival analysis of up-regulated and PKM2-positively correlated metabolic genes. Table S9. Survival analysis of down-regulated and PKM2-negatively correlated metabolic genes. Table S10. Interaction of PKM2 and PKM2-uncorrelated metabolic genes on patients’ overall survival. Table S11. Transcriptional regulation relationships of key metabolic genes. Table S12. Information of key metabolic genes and drugs. Table S13. Predicted compounds that affect risk metabolic genes by L1000CDS2 web tools. (XLSX 794 kb)
Genes (1489): A4GALT, A4GNT, AACS, AADAC, AADAT, AASS, ABAT, ABCA1, ABCB11, ABCB4, ABCC1, ABCC2, ABCC3, ABCC4, ABCC5, ABCD1, ABCD2, ABCD3, ABO, ABTB2, ACAA1, ACAA2, ACACA, ACACB, ACAD10, ACAD11, ACAD8, ACAD9, ACADL, ACADM, ACADS, ACADSB, ACADVL, ACAT1, ACAT2, ACE, ACE2, ACHE, ACLY, ACMSD, ACO1, ACO2, ACOT1, ACOT12, ACOT2, ACOT4, ACOT6, ACOT7, ACOT8, ACOX1, ACOX2, ACOX3, ACP1, ACP2, ACP3, ACP5, ACSBG1, ACSL1, ACSL3, ACSL4, ACSL5, ACSL6, ACSM1, ACSS1, ACSS2, ACSS3, ACY3, ACYP1, ACYP2, ADA, ADCY1, ADCY10, ADCY3, ADCY4, ADCY5, ADCY6, ADCY7, ADCY8, ADCY9, ADH1A, ADH1B, ADH1C, ADH4, ADH5, ADH6, ADH7, ADHFE1, ADK, ADO, ADSL, ADSS1, ADSS2, AFMID, AGA, AGL, AGMAT, AGPAT1, AGPAT2, AGPAT3, AGPAT4, AGPAT5, AGPS, AGXT, AGXT2, AHCY, AHCYL1, AHCYL2, AK1, AK2, AK3, AK5, AK7, AKR1A1, AKR1B1, AKR1C1, AKR1C4, AKR1D1, AKR7A2, ALAD, ALAS1, ALAS2, ALDH18A1, ALDH1A1, ALDH1A2, ALDH1A3, ALDH1B1, ALDH1L1, ALDH2, ALDH3A1, ALDH3A2, ALDH3B1, ALDH3B2, ALDH4A1, ALDH5A1, ALDH6A1, ALDH7A1, ALDH9A1, ALDOA, ALDOB, ALDOC, ALG1, ALG10B, ALG12, ALG2, ALG3, ALG5, ALG6, ALG8, ALOX12, ALOX15, ALOX15B, ALOX5, ALPI, ALPL, AMACR, AMD1, AMDHD2, AMN, AMPD2, AMPD3, AMT, AMY2A, AMY2B, ANAPC11, ANPEP, AOC2, AOC3, AOX1, APRT, AQP8, AQP9, ARG1, ARG2, ARSA, ARSB, ASAH1, ASL, ASNS, ASPA, ASRGL1, ASS1, ATG9B, ATIC, ATP10A, ATP1A1, ATP1A2, ATP1A3, ATP1B1, ATP1B2, ATP1B3, ATP2B1, ATP2B2, ATP2B4, ATP5F1A, ATP5F1B, ATP5F1C, ATP5F1D, ATP5F1E, ATP5MC1, ATP5MC2, ATP5MC3, ATP5ME, ATP5MF, ATP5MG, ATP5PB, ATP5PD, ATP5PF, ATP6V0A1, ATP6V0A2, ATP6V0B, ATP6V0C, ATP6V0D1, ATP6V0D2, ATP6V0E1, ATP6V1A, ATP6V1B1, ATP6V1B2, ATP6V1C1, ATP6V1C2, ATP6V1D, ATP6V1E1, ATP6V1E2, ATP6V1F, ATP6V1G1, ATP6V1G2, ATP6V1H, ATP8A1, AUH, B3GALNT1, B3GALT4, B3GALT6, B3GAT1, B3GAT2, B3GAT3, B3GNT2, B3GNT3, B3GNT4, B3GNT5, B3GNT7, B3GNT8, B4GALNT1, B4GALT1, B4GALT2, B4GALT3, B4GALT5, B4GALT6, B4GALT7, BAAT, BBOX1, BCAT1, BCAT2, BCKDHA, BCKDHB, BCO1, BDH1, BHMT, BHMT2, BLVRA, BLVRB, BPGM, BPNT1, BTD, C1GALT1, CA1, CA12, CA13, CA2, CA3, CA4, CA5A, CA5B, CA8, CA9, CAD, CANT1, CAT, CBR1, CBR3, CBS, CD38, CDA, CDIPT, CDO1, CDS1, CDS2, CEPT1, CERK, CERT1, CES2, CFAP410, CH25H, CHDH, CHIT1, CHKA, CHKB, CHPF, CHPF2, CHPT1, CHST1, CHST11, CHST12, CHST13, CHST14, CHST2, CHST3, CHST4, CHST5, CHST6, CHST7, CHSY1, CHSY3, CINP, CKB, CKMT1A, CKMT2, CLTRN, CLYBL, CMA1, CMAS, CMPK1, CNDP1, CNDP2, CNP, COASY, COMT, COMTD1, COQ2, COQ3, COQ6, COQ7, COX4I1, COX4I2, COX5A, COX5B, COX6A1, COX6A2, COX6B1, COX6C, COX7A1, COX7A2, COX7A2L, COX7B, COX7B2, COX7C, COX8A, COXFA4, COXFA4L2, CP, CPA6, CPOX, CPS1, CPT1A, CPT1B, CPT1C, CPT2, CRAT, CRLS1, CROT, CS, CSAD, CSGALNACT1, CSGALNACT2, CTH, CTPS2, CTSA, CUBN, CYB5D1, CYB5R1, CYB5R3, CYBRD1, CYC1, CYP11A1, CYP17A1, CYP19A1, CYP1A1, CYP1A2, CYP1B1, CYP21A2, CYP26A1, CYP26B1, CYP27A1, CYP27B1, CYP2A13, CYP2A7, CYP2B6, CYP2C18, CYP2C19, CYP2C8, CYP2C9, CYP2E1, CYP2J2, CYP2S1, CYP39A1, CYP3A4, CYP3A43, CYP3A5, CYP3A7, CYP46A1, CYP4A22, CYP4B1, CYP4F11, CYP4F12, CYP4F2, CYP4F22, CYP4F3, CYP4X1, CYP4Z1, CYP51A1, CYP7A1, CYP7B1, CYP8B1, DAD1, DAO, DBH, DBI, DBT, DCK, DCTD, DCXR, DDC, DDO, DDOST, DECR1, DECR2, DEGS1, DGAT1, DGAT2, DGKA, DGKB, DGKD, DGKE, DGKG, DGKH, DGKI, DGKQ, DGKZ, DGUOK, DHCR24, DHCR7, DHFR, DHODH, DHRS4L2, DLAT, DLD, DLST, DMGDH, DNMT1, DNMT3A, DNMT3B, DOLPP1, DOT1L, DPAGT1, DPEP1, DPM1, DPM2, DPM3, DPYD, DPYS, DPYSL2, DPYSL3, DTYMK, DUOX1, DUOX2, DUT, EARS2, EBP, ECH1, ECHDC2, ECHS1, EGFL8, EGFR, EHHADH, EHMT1, EHMT2, ELOVL1, ELOVL2, ELOVL4, ELOVL5, ELOVL6, ENGASE, ENO1, ENO2, ENO3, ENPP1, ENPP2, ENPP3, ENTPD1, ENTPD2, ENTPD3, ENTPD4, ENTPD5, ENTPD6, ENTPD8, EPHX1, EPHX2, ESCO1, ESCO2, ESD, ESPN, ETFA, ETFB, ETFDH, ETNK1, ETNK2, EXT1, EXT2, EXTL1, EXTL2, EXTL3, FABP1, FADS1, FADS2, FAH, FASN, FBP1, FCSK, FDFT1, FDPS, FECH, FH, FLAD1, FMO1, FMO2, FMO3, FMO4, FOLR1, FPGS, FPGT, FTCD, FTH1, FUCA1, FUCA2, FUT1, FUT3, FUT8, G6PC1, G6PC3, G6PD, GAA, GAD1, GAL3ST1, GALC, GALE, GALK1, GALK2, GALNS, GALNT1, GALNT10, GALNT11, GALNT12, GALNT13, GALNT14, GALNT2, GALNT3, GALNT4, GALNT5, GALNT6, GALNT7, GALT, GAMT, GANC, GAPDH, GART, GATM, GBA1, GBA3, GBE1, GBGT1, GCAT, GCDH, GCH1, GCK, GCLC, GCLM, GCNT1, GCNT2, GCNT3, GCNT4, GCSH, GDA, GFPT1, GFPT2, GFUS, GGCT, GGH, GGPS1, GGT1, GGT5, GGT7, GK, GLA, GLB1, GLCE, GLDC, GLO1, GLRX, GLRX2, GLS, GLS2, GLUD1, GLUD2, GLUL, GLYAT, GLYCTK, GMDS, GMPPA, GMPPB, GMPR, GMPR2, GMPS, GNE, GNMT, GNPAT, GNPDA1, GNPDA2, GNPNAT1, GNS, GOT1, GOT2, GPAA1, GPAM, GPAT4, GPD1, GPD2, GPI, GPT, GPT2, GPX1, GPX2, GPX3, GPX4, GPX7, GRHPR, GSR, GSS, GSTK1, GSTM1, GSTZ1, GUCY1A1, GUCY1A2, GUCY1B1, GUCY2C, GUCY2D, GUK1, GUSB, GYG1, GYG2, GYS1, GYS2, H6PD, HAAO, HACD1, HACD2, HACL1, HADH, HADHA, HADHB, HAGH, HAGHL, HAL, HAO1, HAO2, HAS1, HAS2, HAS3, HCST, HDC, HEPH, HEXA, HEXB, HGD, HIBADH, HIBCH, HIRIP3, HK1, HK2, HK3, HKDC1, HLCS, HMBS, HMGCL, HMGCLL1, HMGCR, HMGCS1, HMGCS2, HMOX1, HMOX2, HNMT, HPD, HPGDS, HPRT1, HPS3, HS2ST1, HS3ST1, HS3ST2, HS3ST3A1, HS3ST3B1, HS6ST1, HS6ST2, HSD11B1, HSD11B2, HSD17B1, HSD17B10, HSD17B2, HSD17B3, HSD17B4, HSD17B7, HSD17B8, HSD3B1, HSD3B2, HSD3B7, HYAL3, IDH1, IDH2, IDH3A, IDH3B, IDH3G, IDI1, IDI2, IDO1, IDS, IDUA, IK, IMPA1, IMPA2, IMPDH1, IMPDH2, INPP1, INPP4A, INPP4B, INPP5A, INPP5B, INPP5D, INPP5E, INPP5J, INPPL1, IP6K1, IP6K2, IP6K3, IPMK, IREB2, ISYNA1, ITPA, ITPKA, ITPKB, ITPKC, IVD, KDSR, KHK, KIAA0319, KL, KMO, KMT5A, KYAT1, KYNU, LAP3, LCAT, LDHA, LDHB, LDHC, LDHD, LGSN, LHPP, LIPA, LIPC, LIPG, LOXL2, LPGAT1, LPL, LRAT, LSS, LTA4H, LTC4S, MAN1A1, MAN1A2, MAN1B1, MAN1C1, MAN2A1, MAN2A2, MAN2B1, MAN2C1, MANBA, MANSC1, MAOA, MAOB, MARK1, MAT1A, MAT2A, MAT2B, MBOAT2, MBOAT7, MCAT, MCCC1, MCCC2, MCEE, MDH1, MDH1B, MDH2, ME1, ME2, ME3, MECR, MGAM, MGAT1, MGAT2, MGAT3, MGAT4A, MGAT4B, MGAT5, MGLL, MGST1, MGST2, MGST3, MIA3, MIOX, MLYCD, MMAA, MMUT, MOGAT1, MOGAT2, MOGS, MOXD1, MPI, MPO, MPST, MTAP, MTHFD1, MTHFD1L, MTHFD2, MTHFD2L, MTHFR, MTMR1, MTMR2, MTMR3, MTMR6, MTR, MTREX, MVD, MVK, MYO5B, NAA10, NADK, NADSYN1, NAE1, NAGA, NAGK, NAGLU, NAGS, NANS, NDST1, NDST2, NDST3, NDUFA1, NDUFA10, NDUFA11, NDUFA12, NDUFA13, NDUFA2, NDUFA3, NDUFA5, NDUFA6, NDUFA7, NDUFA8, NDUFA9, NDUFAB1, NDUFB1, NDUFB10, NDUFB11, NDUFB2, NDUFB3, NDUFB4, NDUFB5, NDUFB6, NDUFB7, NDUFB8, NDUFB9, NDUFC1, NDUFC2, NDUFS1, NDUFS2, NDUFS3, NDUFS4, NDUFS5, NDUFS6, NDUFS7, NDUFS8, NDUFV1, NDUFV2, NDUFV3, NEU1, NEU4, NIT2, NLN, NME1, NME2, NME3, NME4, NME6, NME7, NMNAT1, NMNAT2, NMNAT3, NNMT, NNT, NOS2, NOS3, NPR1, NPR2, NSDHL, NSF, NT5C, NT5C1B, NT5C2, NT5E, NT5M, NUDT12, NUDT2, NUDT5, NUDT9, OAT, OCRL, ODC1, OGDH, OGDHL, OPLAH, OTC, OXCT1, OXCT2, OXSM, P4HA1, P4HA2, P4HB, PAFAH1B1, PAFAH1B2, PAFAH1B3, PAFAH2, PAH, PAICS, PANK1, PANK2, PANK3, PANK4, PAOX, PAPSS1, PAPSS2, PC, PCBD1, PCBD2, PCCA, PCCB, PCK1, PCK2, PCYT1A, PCYT1B, PCYT2, PDE10A, PDE11A, PDE1A, PDE1B, PDE1C, PDE2A, PDE3A, PDE3B, PDE4A, PDE4B, PDE4C, PDE4D, PDE5A, PDE6A, PDE6B, PDE6C, PDE6D, PDE6G, PDE7A, PDE7B, PDE8A, PDE8B, PDE9A, PDHA1, PDHB, PDHX, PDXK, PDXP, PECR, PEMT, PEPD, PFAS, PFKFB1, PFKFB2, PFKFB3, PFKFB4, PFKL, PFKM, PFKP, PGAM1, PGAM2, PGAP1, PGD, PGGHG, PGK1, PGLS, PGM1, PGM2, PGM3, PGS1, PHGDH, PHOSPHO1, PHPT1, PHYH, PI4K2A, PI4KA, PI4KB, PIGA, PIGB, PIGC, PIGF, PIGG, PIGH, PIGK, PIGL, PIGM, PIGN, PIGO, PIGP, PIGQ, PIGS, PIGT, PIGU, PIGV, PIGW, PIGX, PIGZ, PIK3C2A, PIK3C2B, PIK3C2G, PIK3C3, PIK3CA, PIK3CB, PIK3CD, PIK3CG, PIK3R1, PIK3R3, PIK3R5, PIKFYVE, PIP4K2A, PIP4K2B, PIP4K2C, PIP5K1A, PIP5K1B, PIP5K1C, PIPOX, PISD, PKLR, PLA2G12A, PLA2G1B, PLA2G2A, PLA2G2D, PLA2G4A, PLA2G5, PLA2G6, PLA2G7, PLCB1, PLCB2, PLCB3, PLCB4, PLCD1, PLCD3, PLCD4, PLCE1, PLCG1, PLCG2, PLCH1, PLCH2, PLCL1, PLCXD2, PLD1, PLD2, PLOD1, PLOD2, PLOD3, PLPBP, PLPP1, PLPP2, PLPP3, PMM1, PMM2, PMVK, PNMT, PNP, PNPLA3, PNPLA4, PNPO, PORCN, PPA1, PPA2, PPAT, PPCDC, PPCS, PPOX, PPT1, PPT2, PRDX1, PRDX2, PRDX3, PRDX6, PRODH, PRODH2, PRPS1, PRPS2, PSAT1, PSPH, PTDSS1, PTDSS2, PTEN, PTGDS, PTGES, PTGES2, PTGES3, PTGIS, PTGR3, PTGS1, PTGS2, PTS, PYCR1, PYCR2, PYCR3, PYGB, PYGL, PYGM, QDPR, QPRT, QTGAL, RBAK, RBKS, RDH10, RDH11, RDH12, RDH13, RDH14, RDH16, RDH5, RENBP, RFK, RHBG, RPE, RPIA, RPL14, RPL36A, RPN1, RPN2, RRM1, RRM2, RRM2B, RWDD2A, SARDH, SAT1, SAT2, SCD, SCD5, SCLY, SCP2, SDHA, SDHB, SDHC, SDHD, SDS, SEC11A, SEC11C, SEPHS1, SEPHS2, SETD7, SETDB1, SETDB2, SGMS1, SGPL1, SGPP1, SGPP2, SGSH, SHMT1, SHMT2, SLC10A1, SLC11A2, SLC12A1, SLC12A2, SLC12A4, SLC12A5, SLC12A6, SLC12A7, SLC13A2, SLC13A3, SLC13A4, SLC13A5, SLC14A1, SLC14A2, SLC15A1, SLC15A2, SLC15A3, SLC15A4, SLC16A1, SLC16A10, SLC16A2, SLC16A3, SLC16A7, SLC16A8, SLC17A1, SLC17A2, SLC17A3, SLC17A4, SLC17A5, SLC17A7, SLC17A8, SLC18A2, SLC19A1, SLC19A2, SLC19A3, SLC1A1, SLC1A2, SLC1A3, SLC1A4, SLC1A5, SLC1A7, SLC20A1, SLC20A2, SLC22A1, SLC22A2, SLC22A3, SLC22A4, SLC22A5, SLC23A1, SLC23A2, SLC24A1, SLC24A3, SLC24A4, SLC25A1, SLC25A10, SLC25A11, SLC25A12, SLC25A13, SLC25A14, SLC25A15, SLC25A16, SLC25A18, SLC25A19, SLC25A20, SLC25A21, SLC25A22, SLC25A26, SLC25A27, SLC25A3, SLC25A4, SLC25A5, SLC25A6, SLC26A1, SLC26A11, SLC26A2, SLC26A3, SLC26A4, SLC26A6, SLC26A7, SLC26A8, SLC26A9, SLC27A1, SLC27A2, SLC27A3, SLC27A4, SLC27A5, SLC28A1, SLC28A2, SLC29A1, SLC29A2, SLC29A3, SLC2A1, SLC2A10, SLC2A11, SLC2A12, SLC2A13, SLC2A14, SLC2A2, SLC2A3, SLC2A4, SLC2A5, SLC2A6, SLC2A8, SLC2A9, SLC33A1, SLC34A1, SLC34A2, SLC34A3, SLC35A1, SLC35A2, SLC35A3, SLC35B2, SLC35B4, SLC35C1, SLC35D1, SLC35D2, SLC36A1, SLC37A4, SLC38A1, SLC38A2, SLC38A4, SLC3A1, SLC3A2, SLC40A1, SLC43A1, SLC43A2, SLC46A1, SLC4A1, SLC4A10, SLC4A2, SLC4A3, SLC4A4, SLC4A5, SLC4A7, SLC4A8, SLC5A1, SLC5A10, SLC5A11, SLC5A12, SLC5A3, SLC5A6, SLC5A9, SLC6A1, SLC6A11, SLC6A12, SLC6A13, SLC6A2, SLC6A20, SLC6A4, SLC6A6, SLC6A7, SLC6A8, SLC6A9, SLC7A1, SLC7A10, SLC7A11, SLC7A2, SLC7A5, SLC7A6, SLC7A7, SLC7A8, SLC7A9, SLC8A1, SLC8A2, SLC8A3, SLC9A1, SLC9A2, SLC9A3, SLC9A5, SLC9A7, SLC9A8, SLCO1A2, SLCO1B1, SLCO1B3, SLCO1C1, SLCO2A1, SLCO2B1, SLCO3A1, SLCO4A1, SMPD3, SMS, SOAT1, SOAT2, SOD1, SOD2, SOD3, SORD, SPCS1, SPCS2, SPCS3, SPHK2, SPR, SPTLC1, SPTLC2, SQLE, SRD5A1, SRM, ST3GAL1, ST3GAL2, ST3GAL3, ST3GAL4, ST3GAL5, ST3GAL6, ST6GAL1, ST6GALNAC1, ST6GALNAC2, ST6GALNAC3, ST6GALNAC5, ST6GALNAC6, ST8SIA1, ST8SIA5, STARD3, STS, SUCLA2, SUCLG1, SUCLG2, SULT1A1, SULT1A2, SULT1A3, SULT1E1, SULT2A1, SULT2B1, SULT4A1, SUOX, SUV39H1, SUV39H2, SYNJ1, SYNJ2, TALDO1, TAT, TBXAS1, TCIRG1, TDO2, TGDS, THNSL1, THTPA, TK1, TK2, TKT, TKTL1, TM7SF2, TMEM54, TMEM91, TMLHE, TPI1, TPK1, TPP1, TPSAB1, TPSB2, TPSD1, TRDMT1, TRHDE, TRNT1, TST, TUSC3, TXNRD1, TXNRD2, TYMP, TYMS, TYRP1, UAP1, UAP1L1, UCK1, UCK2, UCKL1, UCP2, UCP3, UEVLD, UGCG, UGDH, UGP2, UGT1A1, UGT1A10, UGT1A3, UGT1A4, UGT1A5, UGT1A6, UGT1A7, UGT1A9, UGT2B10, UGT2B11, UGT2B15, UGT2B28, UGT2B4, UGT2B7, UGT8, UMPS, UPB1, UPP1, UPP2, UQCR10, UQCR11, UQCRB, UQCRC1, UQCRC2, UQCRFS1, UQCRH, UQCRQ, UROC1, UROD, UROS, UST, UXS1, VNN1, VNN2, XDH, XYLB, XYLT1, XYLT2

Column: 12885_2018_5023_MOESM1_ESM.xlsx-Table_S8-Table_S8_Survival_analysis_of_up-regulated_and_PKM2-positively_correlated_metabolic_genes
Genes (10): ABCC1, ALDOA, ATP1B3, HAGHL, PFKP, PLCD3, PYGB, SLC16A3, SLC2A1, SLC6A8

Column: 12885_2018_5023_MOESM1_ESM.xlsx-Table_S9-Table_S9_Survival_analysis_of_down-regulated_and_PKM2-negatively_correlated_metabolic_genes
Genes (150): AADAC, ABAT, ABCB11, ABCB4, ABCC2, ACAA1, ACAD11, ACADSB, ACAT1, ACMSD, ACOT12, ACOX1, ACOX2, ACSL1, ADH1A, ADH1B, ADH4, ADH6, ADHFE1, AGMAT, AGXT, AGXT2, AKR1C4, AKR1D1, ALAD, ALAS1, ALDH2, ALDH5A1, ALDH6A1, ALDH7A1, ALDOB, AMT, AOX1, AQP9, ARG1, ASL, BAAT, BDH1, BHMT, BHMT2, BTD, CA5A, CAT, CBS, CDO1, CES2, CPS1, CYP27A1, CYP2B6, CYP2C9, CYP2J2, CYP3A43, CYP3A7, CYP4A22, CYP4F11, CYP4F12, CYP4F2, CYP4F3, CYP8B1, DAO, DCXR, DDC, DGAT2, DMGDH, DPYS, ECHS1, EHHADH, ENTPD5, EPHX2, ESPN, ETNK2, FABP1, FAH, FBP1, FMO4, FTCD, G6PC1, GATM, GCDH, GLDC, GLUD1, GLYCTK, GNMT, GPAM, GPT, GRHPR, GYS2, HAAO, HADH, HAGH, HAL, HAO1, HGD, HIBCH, HMGCS2, HPD, HSD17B4, HSD17B8, KHK, LDHD, LIPC, MAT1A, MMUT, NAGS, OTC, PAH, PANK1, PC, PCBD1, PCK1, PCK2, PECR, PFKFB1, PHYH, PIPOX, PKLR, PRODH2, RDH16, SARDH, SHMT1, SLC10A1, SLC13A5, SLC17A1, SLC17A2, SLC22A1, SLC22A3, SLC25A13, SLC25A15, SLC25A18, SLC25A20, SLC26A1, SLC27A2, SLC27A5, SLC2A2, SLC35D1, SLC38A4, SLC6A1, SLC6A12, SLCO1B1, SORD, ST6GAL1, SULT2A1, SUOX, TAT, TST, UGT1A1, UGT2B10, UGT2B4, UPB1, XYLB

Column: 12885_2018_5023_MOESM1_ESM.xlsx-Table_S10-Table_S10_Interaction_of_PKM2_and_PKM2-uncorrelated_metabolic_genes_on_patients_overall_survival
Genes (461): ABCC3, ABCD1, ACE, ACO2, ACOT8, ACP5, ADCY1, ADSS1, ADSS2, AGPAT1, AGPAT2, AHCYL2, AK1, AK2, AKR7A2, ALDH18A1, ALDH1A2, ALDH1A3, ALDH3A1, ALG1, ALG10B, ALG12, ALG2, ALG3, ALOX15B, ALPI, AMDHD2, AMPD2, ANAPC11, AOC2, APRT, ARG2, ARSB, ATP1B1, ATP2B1, ATP2B4, ATP5F1A, ATP5F1B, ATP5F1C, ATP5F1D, ATP5F1E, ATP5MC1, ATP5MC2, ATP5MC3, ATP5ME, ATP5MF, ATP5MG, ATP5PB, ATP5PD, ATP6V0A1, ATP6V0A2, ATP6V0B, ATP6V0D1, ATP6V0E1, ATP6V1A, ATP6V1C1, ATP6V1C2, ATP6V1G1, ATP6V1G2, B3GAT1, B3GNT2, B4GALT1, B4GALT7, BBOX1, BCAT2, BCO1, BPGM, BPNT1, CA12, CA13, CA3, CA4, CA8, CD38, CDA, CEPT1, CERK, CERT1, CFAP410, CH25H, CHIT1, CHKA, CHKB, CHPF, CHSY3, CINP, CLTRN, CMPK1, CNDP2, CNP, COASY, COMT, COMTD1, COQ2, COQ7, COX4I1, COX5A, COX5B, COX6A1, COX6B1, COX6C, COX7A1, COX7A2, COX7A2L, COX7B, COX7B2, COX7C, COX8A, COXFA4, CPA6, CPOX, CPT1B, CPT1C, CSGALNACT2, CTPS2, CTSA, CUBN, CYB5D1, CYB5R1, CYB5R3, CYBRD1, CYC1, CYP1B1, CYP26A1, CYP46A1, CYP7B1, DAD1, DBI, DCTD, DGKA, DGKB, DGKD, DGKQ, DHFR, DLD, DOT1L, DPAGT1, DPEP1, DPYSL3, EARS2, EGFL8, EHMT1, ELOVL4, ELOVL5, ENGASE, ENTPD1, ENTPD6, ESCO1, ETNK1, EXT1, EXTL2, FADS2, FCSK, FECH, FMO1, FPGS, FTH1, FUT1, GALC, GALE, GALNT1, GALNT11, GALNT13, GART, GBE1, GCLM, GCNT2, GCNT4, GFPT1, GFUS, GGPS1, GGT1, GLB1, GLCE, GMPPA, GMPPB, GMPR, GMPR2, GPAA1, GPX1, GPX7, GSS, GSTM1, GUCY1A1, GUCY2D, GUK1, HACD2, HAS1, HCST, HIRIP3, HMBS, HMGCLL1, HMOX1, HPRT1, HS2ST1, HS3ST2, HS3ST3A1, HS6ST2, HSD11B2, HSD3B1, HYAL3, IDH3B, IDI2, IDO1, IDUA, IK, IMPA2, IMPDH2, INPP5A, INPP5B, IP6K1, IP6K3, IPMK, IREB2, ITPKA, ITPKB, ITPKC, KDSR, LDHC, LGSN, LPL, LRAT, LTA4H, MAN1A2, MAN1C1, MAN2A1, MAN2B1, MANSC1, MAT2A, MCAT, MCCC1, MDH1, MECR, MGAM, MGAT3, MGAT4A, MGLL, MGST3, MOGS, MOXD1, MPO, MTHFD2L, MTHFR, MTMR1, MTMR6, MTR, MTREX, NAA10, NADSYN1, NAGLU, NANS, NDST2, NDUFA1, NDUFA10, NDUFA11, NDUFA12, NDUFA13, NDUFA3, NDUFA6, NDUFA8, NDUFA9, NDUFAB1, NDUFB11, NDUFB2, NDUFB4, NDUFB5, NDUFB6, NDUFB7, NDUFB9, NDUFC1, NDUFS3, NDUFS6, NDUFS7, NDUFS8, NDUFV3, NEU1, NLN, NME1, NME3, NME4, NMNAT1, NMNAT3, NNMT, NOS2, NOS3, NT5C1B, NT5C2, NT5M, NUDT12, NUDT2, OAT, OGDH, OXCT2, P4HA1, PAFAH1B2, PAFAH2, PAICS, PANK2, PANK4, PCYT1A, PDE10A, PDE1A, PDE1B, PDE1C, PDE3A, PDE4B, PDE4C, PDE4D, PDE6D, PDE6G, PDE9A, PDHA1, PFAS, PFKL, PGAM2, PGAP1, PGLS, PGM2, PHGDH, PI4K2A, PI4KA, PIGA, PIGF, PIGK, PIGN, PIGO, PIGZ, PIK3C2A, PIK3C2B, PIK3CA, PIK3CB, PIK3CG, PIK3R3, PIK3R5, PIKFYVE, PIP5K1A, PLA2G12A, PLA2G2D, PLA2G6, PLA2G7, PLCB1, PLCE1, PLCL1, PLCXD2, PLD1, PLOD1, PLOD3, PPA2, PPCS, PPT2, PRDX1, PRDX2, PRODH, PRPS2, PTDSS1, PTGDS, PTGIS, PTGR3, PTGS2, PTS, PYCR1, PYCR2, PYCR3, PYGM, RBAK, RDH13, RDH14, RFK, RPL14, RPN1, RRM2B, RWDD2A, SAT1, SETDB1, SGPL1, SGPP1, SHMT2, SLC11A2, SLC12A5, SLC12A6, SLC14A1, SLC15A3, SLC15A4, SLC16A8, SLC17A8, SLC18A2, SLC19A1, SLC1A1, SLC1A7, SLC20A1, SLC22A2, SLC22A4, SLC22A5, SLC24A4, SLC25A22, SLC25A27, SLC25A3, SLC25A5, SLC26A11, SLC26A7, SLC27A4, SLC28A2, SLC29A1, SLC2A13, SLC2A14, SLC35A1, SLC38A2, SLC3A1, SLC3A2, SLC40A1, SLC4A1, SLC4A4, SLC5A10, SLC5A12, SLC6A4, SLC6A7, SLC7A10, SLC9A3, SLCO1B3, SOD2, SOD3, SPCS2, SPCS3, SPHK2, SPR, SRM, ST3GAL2, ST3GAL4, ST6GALNAC1, ST6GALNAC2, ST6GALNAC6, ST8SIA1, ST8SIA5, STARD3, SUCLA2, SULT1A3, SULT4A1, SUV39H1, SYNJ1, SYNJ2, TCIRG1, TPK1, TPP1, TPSAB1, TPSB2, TPSD1, TRHDE, TRNT1, TXNRD1, TYMP, UCK1, UCKL1, UCP2, UEVLD, UGCG, UQCR10, UQCR11, UQCRB, UQCRFS1, UROD, UROS

Column: 12885_2018_5023_MOESM1_ESM.xlsx-Table_S11-Table_S11_Transcriptional_regulation_relationships_of_key_metabolic_genes
Genes (24): AHR, AR, ATF5, EGR1, EGR3, FOS, FOXA3, GATA6, HNF4A, JUN, KLF4, MAFA, MYB, MYC, MYCN, NFE2L2, NFIA, NR0B2, NR1H4, NR1I2, NR1I3, POU5F1, PPARGC1A, TF

Column: 12885_2018_5023_MOESM1_ESM.xlsx-Table_S11-Unnamed_1
Genes (30): ABCB11, ABCB4, ABCC1, ACMSD, AKR1C4, ALDOB, ARG1, CAT, CDO1, CYP27A1, CYP2B6, CYP2C9, CYP2J2, CYP3A7, CYP4F12, CYP8B1, DDC, FMO4, G6PC1, GNMT, LIPC, OTC, PC, PCK2, PFKP, SHMT1, SLC2A2, SULT2A1, UGT1A1, UGT2B4

Column: 12885_2018_5023_MOESM1_ESM.xlsx-Table_S12-Table_S12_Information_of_key_metabolic_genes_and_drugs
Genes (93): ABAT, ABCB11, ABCC1, ABCC2, ACAA1, ACADSB, ACAT1, ACOX1, ACSL1, ADH1A, ADH1B, ADH4, AGXT, AGXT2, AKR1C4, AKR1D1, ALAD, ALAS1, ALDH2, ALDH5A1, ALDH6A1, ALDH7A1, ALDOA, ALDOB, AMT, AOX1, ARG1, ASL, BAAT, BDH1, BHMT, BHMT2, CA5A, CAT, CBS, CDO1, CPS1, CYP2B6, CYP2C9, DAO, DCXR, DDC, ECHS1, EHHADH, EPHX2, FAH, FBP1, FTCD, GATM, GCDH, GLDC, GLUD1, GNMT, GPT, HADH, HAGH, HAL, HAO1, HIBCH, HPD, HSD17B4, HSD17B8, MAT1A, MMUT, NAGS, OTC, PAH, PC, PCBD1, PCK1, PECR, PFKFB1, PHYH, PIPOX, PKLR, PKM, PYGB, SHMT1, SLC16A3, SLC25A13, SLC25A15, SLC25A18, SLC25A20, SLC2A2, SLC6A1, SLC6A12, SLC6A8, SLCO1B1, SORD, SULT2A1, SUOX, TAT, TST
